Source: Rummagene, which extracts columns of genes from supplementary tables. Genes are given as human symbols even where the study used another organism, and not in the table's order.

Genes (268): SCAMP3, TMEM59L, TUBG2, HSH2D, TPCN2, MYPOP, TSPAN1, ZNF229, OPN3, KLF11, FDPS, RGPD5, CARF, VSTM2L, ETV4, MUC1, MIER2, RRP8, SLC38A7, AKR1C3, ULBP2, RHOU, B3GNT4, POU2F2, TNS2, PEX14, ZBTB22, LTBP3, DMWD, NBPF19, CHGB, POLR3GL, MRTFA, GAL, NAGPA, RAVER1, CLASRP, TMEM161A, DOK4, TRIB1, ZNF69, RBP7, BST2, KIF7, PKD2, KIF24, PBXIP1, TONSL, DUSP22, PMM1, H3C1, ZNF582, BTBD6, DYNLRB2, TGFBR2, MESP1, PRR14, CNIH2, MT2A, PLA2G4F, LGMN, EFNA4, ZSCAN5A, CDYL2, COQ8A, PHLDA1, ZNF224, IFNLR1, HMBOX1, BRCA2, SLC27A1, ZNF230, MMD, ERCC1, DNAJB7, SNX7, GPAT3, EXOC6B, EML2, DNAJC14, DNAAF11, SGSM1, TPK1, SHLD1, GPRASP2, PPP6R1, KCNJ14, RRAGC, CITED4, CCRL2, PPM1N, SEC14L2, KCNN4, GDPGP1, FAM53C, GMPR, CD22, H4C15, STX2, ZNF284, PLOD3, ARRB1, TNFSF10, ZNF668, OPLAH, CDKL3, KAT2A, ZNF37A, S100A1, S100A13, PHACTR3, PBX2, SCGB2A1, CCDC87, USB1, IQGAP3, FAM114A1, PLEKHA7, XRCC1, GPR68, H2AC17, NPIPA1, TBC1D7, PPIL3, PPM1K, ZHX1-C8orf76, ROM1, KCNG1, ZNF333, ZNF324, ENGASE, PPARA, PIK3C2B, TXNRD3, PLEKHS1, TMEM102, NIT2, CCDC88C, NUDT18, SLC25A17, SACK1F, ZNF487, SCEL, TSPOAP1, SLC9A8, YBX2, CORO1A, GTF2H4, CDC42EP2, DHRS11, GPRASP1, H4C8, CCDC91, FBXO32, ZDHHC1, MPP2, H2BC17, TOM1L1, ITGA6, RNH1, HLA-F, B4GAT1, PLEKHF1, PMVK, AMH, HCN3, PRRG1, C16orf89, TMEM53, ATP23, TCAF1, RIT1, ARHGEF10L, SLC25A45, HPCAL1, ZNF468, ACSF2, PIGC, IFITM3, FNDC4, KISS1R, RTKN2, ATP6V0A1, KLHL15, CEACAM16, MLLT10, ITPKB, CBX8, SLC25A22, MT1F, FN1, ZNF567, NAA40, TMEM39B, FAAH, BTN2A1, PRSS16, CAPSL, CCNO, DCAF17, FLT3, ZNF14, REX1BD, CFL2, FSTL4, HSCB, TMEM80, RPS6KL1, GABBR1, POMGNT1, GALC, CYS1, TGDS, SYNE1, H2AC13, SLC50A1, HERC6, BRSK2, SLC37A3, TRIM45, AGAP2, HOXC13, HDHD5, EDEM1, SUMF1, MT1X, EFNA3, CPLANE2, INAFM1, BTN3A1, TRAK2, EZH1, AKR1A1, PAQR6, JAG1, ARHGAP18, SYTL3, KLHL26, TMEM69, CLEC3A, RNF135, CDCA7L, NDUFB2, TNFSF15, PRDX1, ZNF692, SNX19, S100A5, PYURF, PPP1R18, BCKDHB, GALNT16, TEX14, CATSPERB, RHBDF2, CDCA7, SHISA8, CASP8, PDLIM2, MDGA2, ZNF354A, LRCH4, SALL4, HAGHL, BLOC1S3, CTSO, ATG10, RAPGEF5
Column: media-7.xlsx-MDAMB361_local-Target_gene
Caption: −50; fold change > 20%; expressed in > 5% cells (Fig. 3a, Supplementary Table 6–**7**)  Supplementary Table 7: List of individual sgRNA status for all the hits

Genes (250): FBXO32, SHROOM1, GIGYF1, CTSO, CEP19, LPCAT2, APEX2, LRCH1, DNAL4, PKP3, SIN3A, RGL3, TRIP13, NR4A1, TESK2, KLF3, RNF135, S100A2, ZNF404, SHISA4, APOC1, KCNN4, CEP72, FAM114A1, ZMYND12, ZNF559, LSM11, REEP2, IRF7, PLEKHF1, PIGF, PEX14, SNX7, RRM2B, CSRP1, MT2A, TSPAN1, NIT2, TMEM106A, MFSD2A, NBPF15, ZNF14, SLC6A8, CNIH2, WFDC3, TMEM156, TUBG2, TAF4, MYEOV, BPNT1, PMVK, CTSW, BTBD6, ANKRA2, ADGRG1, CCDC134, FAM161B, HYCC2, CNFN, TFPI2, SIRT4, ZNF8, TMEM9, NAGA, H2BC11, MYLIP, IFITM10, HDHD5, BTN3A3, CLK2, ETHE1, L2HGDH, ITGA6, WASHC5, MT1E, ZCWPW1, LGMN, ZNF844, S100A13, SLC50A1, ARHGAP18, ZNF426, ZNF37A, NTN4, IFITM3, TPK1, KRTAP2-3, FBLN1, CDC42EP5, RTKN2, USP25, ATP6V0A4, ZNF180, FBLN5, RNASEH2A, SLC41A1, GPCPD1, H2AC19, MRTFA, MOAP1, EVI2B, SIGIRR, CCRL2, ZNF652, ZNF221, AK1, RNH1, PELI3, CASP7, H2AC17, CD83, RELL1, APOBEC3B, BLOC1S3, AHNAK2, ZNF623, GLRB, TRAPPC6A, BCKDHB, BTN2A2, PTPN3, PEX5, NSUN4, GATA2, ADK, IRX3, SLC25A45, CBARP, PRDM10, GPR68, OTUD7B, H3C2, ITGA10, NCEH1, COL8A1, SERPINB9, EDNRB, PIP5KL1, MAGI1, PLAC8, KAT5, CLASRP, TMEM161A, ATF3, NTAQ1, HCN3, LYPD3, FBXO31, KDELR3, TRNT1, FERMT1, PRKD2, SRGAP2B, TSPAN31, MPP4, NAGLU, INSYN2B, TXNIP, FAM76A, ZC3H4, CLDN15, SLC25A20, FAT4, SLC25A19, H2AC12, TMEM109, BRF1, CPNE2, CATSPER1, BCAS4, SIX5, ZNF333, UNC45A, ACADS, GHDC, LMNTD2, PRDX1, BST2, ZNF428, PIP5K1A, NBL1, PLEKHO1, GUCD1, DGLUCY, WDR77, FOSL1, TGFBR2, ELL, L3MBTL2, CDKN1C, CACNB3, KIF13B, RNASEH2C, TIMP3, FADD, XYLB, ZNF284, L1CAM, ZNF112, FAM219B, ZBTB38, POLD4, TCAF1, PPM1N, SP4, CDK5R2, GPAT3, ABCG2, RPS6KL1, LYL1, CC2D1A, FILIP1L, SLC2A6, MT1X, NLRC5, KLHL42, DENND2A, TMEM45A, PPARA, SLC25A25, GTPBP1, AGK, REX1BD, SIPA1, CLCF1, UNC93B1, ANKRD1, KLHL12, PDE4DIP, PITPNM1, ALS2CL, KCTD18, TNFSF10, GMPR, HPSE, AKAP12, ANGPTL2, SEMA4C, PHF12, GTPBP3, WNT7B, DIP2B, LCN2, SH3RF3, TMEM237, USP54, HERC3, ARID5B, TXNRD3, C2orf76
Column: media-7.xlsx-MDAMB231_local-Target_gene; media-6.xlsx-MDAMB231-local_filter-gene_names
Caption: −50; fold change > 20%; expressed in > 5% cells (Fig. 3a, Supplementary Table 6–**7**)  Supplementary Table 7: List of individual sgRNA status for all the hits

Genes (270): SYTL3, ARHGEF10L, BRCA2, RTKN2, NAGPA, ARHGAP18, TGDS, DHRS11, PDLIM2, KLHL26, VSTM2L, ZNF468, CFL2, CATSPERB, MPP2, MESP1, CCDC88C, TPK1, TPCN2, PAQR6, MT1F, IQGAP3, PIGC, GALNT16, EXOC6B, CLASRP, S100A1, H4C8, HSH2D, ZNF333, POLR3GL, SACK1F, CARF, KAT2A, PLEKHS1, TOM1L1, EZH1, TONSL, ZNF487, PLOD3, PLEKHF1, ATP23, BTN2A1, HOXC13, FRMD4B, AGAP2, HMBOX1, DNAJC14, HLA-F, FN1, DUSP22, SLC25A17, SCAMP3, CD22, TUBG2, SALL4, TXNRD3, FAM114A1, TMEM53, ZNF69, PPP1R18, ZHX1-C8orf76, ITGA6, ZNF230, DYNLRB2, CCDC87, EDEM1, GTF2H4, PEX14, REX1BD, SNX19, SCEL, H3C1, PPIL3, ZSCAN5A, TCAF1, SGSM1, CBX8, H2AC17, H2AC13, ZNF567, ZNF692, ATP6V0A1, ZNF37A, TEX14, MT2A, FAM53C, NPIPA1, FSTL4, FLT3, TNS2, TRAK2, PBX2, AKR1A1, PPARA, BST2, SUMF1, NUDT18, PBXIP1, KLHL15, PHACTR3, CCNO, ITPKB, GPR68, RAPGEF5, RHOU, PLA2G4F, TSPAN1, XRCC1, SLC50A1, GPAT3, SCGB2A1, CLEC3A, SLC9A8, PPM1K, JAG1, IFITM3, MMD, CTSO, ZNF224, FNDC4, RAVER1, TGFBR2, INAFM1, POU2F2, HERC6, GDPGP1, LTBP3, RNF135, MRTFA, EFNA4, KISS1R, TMEM39B, ZNF284, SNX7, SLC38A7, CYS1, CDC42EP2, BLOC1S3, YBX2, AMH, PRR14, ZBTB22, MT1X, GALC, KIF7, CORO1A, DMWD, B3GNT4, KLF11, BRSK2, CCRL2, BTN3A1, S100A5, HAGHL, FBXO32, ASPHD1, DNAAF11, CITED4, SHISA8, PKD2, PLEKHA7, ZNF229, IFNLR1, GPRASP1, SLC25A22, ZDHHC1, ROM1, ATG10, RNH1, DCAF17, TMEM161A, HPCAL1, CCDC91, HDHD5, PRRG1, SLC37A3, DOK4, OPN3, EML2, HSCB, TMEM69, NBPF19, CDYL2, CDCA7L, RIT1, C16orf89, CEACAM16, TMEM80, OPLAH, PMVK, GAL, CHGB, FAAH, KCNN4, SHLD1, USB1, TBC1D7, LGMN, HCN3, ETV4, TNFSF10, ACSF2, PMM1, NDUFB2, RRAGC, RBP7, ENGASE, TMEM59L, STX2, FDPS, ZNF354A, SEC14L2, NIT2, MIER2, PPM1N, H2BC17, KCNG1, GABBR1, MDGA2, GMPR, ERCC1, CAPSL, AKR1C3, SLC27A1, ZNF14, CDKL3, TRIB1, PIK3C2B, PPP6R1, CDCA7, GPRASP2, RRP8, B4GAT1, ZNF668, PRSS16, KCNJ14, MYPOP, TMEM102, TSPOAP1, RGPD5, H4C15, RHBDF2, COQ8A, BTBD6, LRCH4, PRDX1, MLLT10, PHLDA1, ZNF582, ARRB1, SLC25A45, MUC1, CASP8, BCKDHB, SYNE1, TRIM45, ZNF324, CPLANE2, CNIH2, TNFSF15, S100A13, NAA40, PYURF, DNAJB7, RPS6KL1, KIF24, EFNA3, ULBP2, POMGNT1
Column: media-6.xlsx-MDAMB361-local_filter-gene_names
Caption: with primary target genes (Significance Score < −15; fold change > 25%) (Fig. 2a–b, **Supplementary Table 6**)  Supplementary Table 6: Local hits and global hits of two cell lines

Genes (21): TAP2, PHLDA3, SERAC1, IFI6, ACTB, MYLIP, IKBKB, LTBP3, KLF4, TP53, TNFSF10, MED1, TP53RK, SCD, FOSL1, MUS81, CITED4, TRIM27, TMEM63A, PDS5B, TSPAN1
Column: media-4.xlsx-qPCR_primer-Gene
Caption: 3 sgRNAs from our screens or literature124 and cloned them individually for validation experiments (**Supplementary Table 4**)  Supplementary Table 4: List of sgRNAs and primers for bulk validation experiments and customized library preparation primers

Genes (52): PMVK, ZNF14, TPK1, REX1BD, PRDX1, SNX7, CLASRP, MT1X, TGFBR2, H2AC17, PEX14, GPAT3, GPR68, RTKN2, ZNF333, RPS6KL1, BST2, MRTFA, PPM1N, GMPR, RNH1, MT2A, TXNRD3, FBXO32, NIT2, ITGA6, FAM114A1, TUBG2, TNFSF10, LGMN, KCNN4, TSPAN1, TMEM161A, HCN3, SLC25A45, CCRL2, PLEKHF1, S100A13, BLOC1S3, TCAF1, CTSO, ZNF284, ARHGAP18, BCKDHB, CNIH2, ZNF37A, HDHD5, BTBD6, RNF135, PPARA, IFITM3, SLC50A1
Column: media-8.xlsx-Sheet-local_hit_gene
Caption: active chromatin, most of the enhancers are functionally distinct in these two cell lines (**Supplementary Table 8**)  Supplementary Table 8: Cell line specific enhancers and target genes

Paper: PMC10690208
